Gene lists read by software from the paper's tables and supplementary files (Rummagene). Names were converted to human gene symbols, whatever the organism studied; row order is not kept.

Genes (16): RPS23 RPS16 RPS15 FAU RPS24 RPS29 RPS18 HTR1E RPS17 RPS21 RPS19 RPS25 RPS27 RPS26 RPS28 RPS20
Column: srep00955-s1.pdf-260-Fig_3B
Caption: Supplementary InformationSupplementary Information

Paper: PMC3518814
